Paper: PMC8059806 (part 23 of 52)
Gene lists read by software from the paper's tables and supplementary files (Rummagene). Names were converted to human gene symbols, whatever the organism studied; row order is not kept.

Column: pone.0249406.s001.xlsx-2285l-Unnamed_2
Genes (1882): ABAT, ABCA10, ABCA4, ABCA9, ABCB10, ABCC3, ABCD4, ABCE1, ABHD10, ABHD14B, ABHD17B, ABI1, ACADL, ACADM, ACAP2, ACBD3, ACBD7, ACER1, ACKR3, ACOT11, ACP2, ACTG1, ACTR2, ACTR6, ACVRL1, ADAMTS2, ADAT1, ADAT2, ADCY3, ADCY7, ADCY8, ADD3, ADK, ADORA1, ADPGK, ADPRS, ADSS2, AFAP1L1, AFM, AGFG1, AGO4, AGPAT5, AGR2, AHCTF1, AHCYL1, AHCYL2, AK3, AK5, AKIRIN1, AKR1D1, AKR7A2, AKT3, ALDH7A1, ALG10, ALKBH1, ALOX12, ALPL, ALX1, ALYREF, AMDHD1, AMN1, AMPD2, ANGEL2, ANGPTL2, ANKH, ANKMY2, ANKRD1, ANKRD13A, ANKRD13C, ANKRD17, ANKRD22, ANKRD27, ANKRD40, ANKRD42, ANKRD49, ANKRD54, ANKRD6, ANKS3, ANLN, ANXA11, ANXA4, AP1B1, AP1S1, AP1S3, AP3S2, APBA3, APC, APEX1, APH1A, APLNR, APOF, AQP4, ARFGEF1, ARFIP1, ARHGAP12, ARHGAP30, ARHGEF28, ARHGEF3, ARL4A, ARL6, ARLN, ARMCX3, ARPP21, ARRB1, ARRDC4, ART1, ASAP1, ASB5, ASB7, ASB8, ASCC1, ASCL2, ASPM, ATAD1, ATF1, ATG13, ATG14, ATG4C, ATG9A, ATL1, ATOH1, ATP13A4, ATP1A2, ATP5F1B, ATP6AP2, ATP6V1A, ATP6V1D, AURKA, AURKB, AXL, B3GALT2, B4GALT1, B4GALT6, B4GALT7, BACH2, BAG2, BAIAP2L1, BANF2, BAZ1A, BAZ1B, BBS2, BBS4, BBS9, BCAS1, BCL2L14, BCL2L2, BCO2, BCOR, BEST1, BET1, BET1L, BEX2, BHLHE40, BIN2, BLTP3B, BLVRA, BMP5, BPNT2, BSG, BTBD10, BTC, BUB1, BUD31, C1QTNF3, C1QTNF6, C3AR1, C5AR2, CA1, CA13, CA3, CAB39, CABP4, CACNG6, CADPS2, CALCOCO1, CALCRL, CAMK2A, CAMK2D, CAMK2G, CAMK2N1, CAMTA1, CAP2, CAPN13, CAPN3, CAPN5, CAPZA1, CARMIL1, CASP3, CASP8, CASR, CAST, CAT, CAV1, CAVIN1, CAVIN2, CAVIN4, CBLN4, CBR4, CCAR2, CCDC116, CCDC117, CCDC127, CCDC137, CCDC152, CCDC17, CCDC39, CCDC43, CCDC69, CCDC73, CCDC90B, CCDC91, CCDC97, CCL11, CCL25, CCL3, CCNA1, CCNA2, CCNB1IP1, CCNC, CCNG1, CCNG2, CCNH, CCNI, CCNT2, CCR7, CCSAP, CCSER1, CCT5, CCZ1, CD14, CD247, CD302, CD38, CD46, CD47, CD53, CD58, CD63, CD69, CDA, CDC25B, CDC25C, CDC42EP1, CDC42SE2, CDC7, CDCA7, CDH17, CDH2, CDK16, CDK2AP1, CDKN1B, CDKN2AIP, CDKN2B, CDNF, CDO1, CDS2, CDYL, CELF3, CEMIP2, CENPA, CENPC, CENPE, CENPI, CENPK, CENPT, CENPW, CEP120, CEP20, CEP85L, CES1, CETN3, CFAP97, CFL2, CGGBP1, CHAF1B, CHCHD4, CHD2, CHD3, CHMP3, CHMP4C, CHMP5, CHMP7, CHORDC1, CHRNA1, CHST1, CHST11, CHST2, CHUK, CHURC1, CIAO1, CIB1, CILP2, CIPC, CISD2, CITED2, CLASP1, CLCN4, CLCN7, CLDN11, CLDN4, CLHC1, CLIC3, CLIP1, CLNS1A, CLP1, CLRN3, CLYBL, CMC1, CMPK1, CMTM6, CNEP1R1, CNGA2, CNIH1, CNKSR3, CNNM2, CNOT6, CNOT7, CNOT9, CNR2, COBL, COG4, COG5, COG6, COL1A2, COL6A1, COL6A3, COL8A1, COL9A1, COLGALT1, COMMD7, COPS9, COQ7, COQ8A, COX10, COX16, COX19, CPB1, CPB2, CPE, CPEB4, CPLX3, CPM, CPNE1, CPS1, CPT1A, CPT1B, CREB1, CREB3L2, CREBBP, CREBRF, CREBZF, CREG1, CRISPLD2, CRK, CRLS1, CRP, CRYZ, CS, CSDC2, CSDE1, CSE1L, CSMD3, CSN3, CSNK1D, CSNK2A2, CSTF1, CSTF2T, CTCFL, CTDSP2, CTH, CTNNA1, CTNND1, CTTN, CTTNBP2NL, CTXN3, CUX2, CWF19L2, CXADR, CXCL12, CXCL14, CXCL2, CXCL6, CXCR4, CXCR6, CYBB, CYREN, CYSTM1, CYTH4, DAPP1, DAZAP2, DAZL, DBF4, DCAF12, DCAF17, DCK, DCLK1, DCLK3, DCN, DCP1A, DCTD, DDAH1, DDB1, DDHD1, DDN, DDX10, DDX19A, DDX21, DDX5, DDX6, DEK, DELE1, DENND11, DENND4C, DERA, DFFB, DGKB, DGKD, DHCR24, DHRS11, DHRS7C, DHX40, DIMT1, DIP2B, DLD, DLG3, DMBT1, DMD, DMP1, DMTF1, DMTN, DNAAF10, DNAH5, DNAJB11, DNAJB6, DNAJC16, DNAJC18, DNAJC22, DNAJC24, DNAJC27, DNAJC6, DNAL1, DOCK9, DONSON, DPH3, DPH5, DPH6, DPYSL2, DPYSL4, DPYSL5, DR1, DRD2, DSC1, DSCC1, DSG1, DSN1, DTNA, DTX1, DUS4L, DUSP1, DUSP11, DUSP18, DUSP19, DUSP6, DYNLL2, DYNLRB1, EAPP, EDNRA, EEF1A1, EEF2, EFHD1, EFHD2, EFNB1, EGLN2, EGLN3, EI24, EIF2AK3, EIF2AK4, EIF2B2, EIF2B5, EIF2S2, EIF3B, EIF4EBP2, EIF4G2, EIF5, ELAVL1, ELF1, ELL3, ELMO1, ELMO2, ELMOD2, ELOA, ELOVL3, ELOVL5, EML4, EML5, ENC1, ENDOV, ENOPH1, ENOX1, ENPP4, ENSA, ENTPD5, EOGT, EPB41L3, EPB41L4B, EPB41L5, EPM2A, EPS15, ERBB3, ERBIN, ERC2, ERCC6L2, ERI1, ERICH4, ERLIN2, ERP27, ESF1, ESM1, ESPL1, ETFRF1, ETV5, EVI2A, EXOC3, EXOC5, EXOSC10, EXOSC3, F11, F13A1, F2R, F2RL2, F3, F9, FA2H, FADS1, FAM117A, FAM117B, FAM120B, FAM124B, FAM13A, FAM13C, FAM161A, FAM167A, FAM168B, FAM216B, FAM3A, FAM3C, FAM53C, FAR2, FBLN5, FBRS, FBXL17, FBXL2, FBXL20, FBXO2, FBXO25, FBXO3, FBXO36, FBXO47, FBXO9, FCHO2, FDFT1, FEM1A, FEM1B, FEM1C, FGF13, FGF9, FGGY, FHL3, FILIP1, FKBP1A, FKBP5, FKBP8, FLCN, FMNL3, FMO2, FNTB, FOCAD, FOSL2, FOXJ2, FOXO4, FRMD8, FRRS1, FSD1L, FSHB, FSTL1, FSTL5, FTO, FUBP3, FUT1, FXYD6, G3BP2, GAB1, GABARAPL2, GABRA1, GABRP, GAL, GALNT1, GALNT11, GALNT6, GANAB, GARNL3, GART, GASK1B, GATA2, GCA, GCN1, GCOM1, GDA, GDPD1, GEMIN5, GEMIN8, GFM2, GGA2, GGA3, GGCX, GGT7, GHITM, GHRHR, GIGYF2, GIN1, GINS1, GINS4, GJA1, GJB2, GJB3, GLB1, GLB1L3, GLCE, GLOD4, GLT6D1, GLUL, GMDS, GMEB2, GMFB, GNAI1, GNAI3, GNAO1, GNB2, GNB3, GNB5, GNG4, GNG5, GNG5B, GNS, GOLGA7, GOLM2, GORASP2, GOSR2, GOT1, GPA33, GPR52, GPR62, GPR68, GPR85, GPT2, GRAMD1C, GRAMD4, GRHL1, GRIA2, GRK2, GRM3, GRPEL1, GRPEL2, GRSF1, GSDMC, GSE1, GSKIP, GTF2F2, GTF2H1, GTF3C1, GTPBP10, GTPBP2, GTPBP3, GUCA1B, GUCY1B1, GXYLT2, GYPB, GYS1, H1-3, H2AC6, H2AZ2, H2BC21, HACD3, HACE1, HAO1, HAO2, HAPLN1, HAUS2, HAUS7, HAVCR2, HBB, HEATR3, HEG1, HELLS, HEMK2, HEPACAM, HEPACAM2, HERC4, HERPUD2, HEY1, HEY2, HILPDA, HINT1, HK2, HLCS, HMG20A, HMGCL, HMGCR, HMGN3, HMGXB4, HNMT, HNRNPA2B1, HNRNPDL, HNRNPH3, HNRNPU, HNRNPUL1, HOMER1, HOXA10, HOXA3, HOXA4, HOXA9, HPRT1, HSBP1, HSD17B11, HSD17B12, HSD17B3, HSDL1, HSDL2, HSPA12B, HSPA4, HSPB8, HTR2A, HTR4, HUWE1, ICE2, ID2, IER2, IER3IP1, IFNG, IFT38, IFT46, IFT54, IFT88, IGF2BP1, IGF2BP3, IKZF2, IL10RB, IL12RB1, IL17A, IL17F, IL1RAP, IL27, IL3, IL6R, IMMT, IMPA1, IMPACT, IMPDH1, INHBA, INPP5K, INSIG1, INTS4, INTS5, IPMK, IPO11, IPO8, IQCC, IRAK1, IRF1, IRF5, ISCU, ISG20L2, ITCH, ITFG1, ITGA1, ITGA6, ITK, ITPR1, ITPRID2, IVD, JAG1, JAKMIP2, JARID2, JOSD1, JPH1, JPT1, JUN, KANK4, KANSL2, KAT7, KATNAL1, KCNB1, KCNC1, KCNJ10, KCNJ2, KCTD10, KCTD18, KCTD20, KCTD7, KCTD9, KDELR2, KDM1B, KDM5B, KHDC4, KHDRBS3, KIAA0319L, KIF20A, KIF24, KIF2B, KIF3B, KIFBP, KIT, KLF10, KLF11, KLF15, KLHL18, KLHL2, KLHL21, KLHL24, KLHL27, KLHL28, KLHL33, KLK6, KMT2C, KMT5A, KNG1, KRAS, KRIT1, KRR1, KRT20, KRT23, KRT33A, KRT34, KRT35, KRT79, KRT8, KRT80, KRT82, KRTAP4-7, KXD1, L1CAM, LAMP1, LAMTOR5, LAPTM5, LASP1, LAT, LATS1, LBH, LCORL, LCTL, LDAF1, LEF1, LEPROT, LIMA1, LIN52, LIN7C, LIX1, LMBR1, LNP1, LOXL1, LRATD2, LRCH3, LRP10, LRP12, LRP2BP, LRRC10B, LRRC20, LRRC3, LRRC47, LRRFIP2, LRRN4CL, LRRTM2, LSM4, LTN1, LY6G5B, LYAR, LYPD1, LYPLA1, LYPLAL1, LYRM2, LZTS2, LZTS3, M6PR, MACO1, MACROH2A1, MAGEB16, MAL, MAMSTR, MAOB, MAP2K6, MAP3K12, MAP3K8, MAP6D1, MAPK14, MAPK8, MARCHF7, MARCKS, MARK1, MARS2, MAT1A, MAT2A, MAVS, MBD3L1, MBIP, MBLAC2, MC2R, MCC, MCL1, MCM2, MCOLN3, MED14, MED18, MEF2A, MEOX1, METAP1, MFAP1, MFAP2, MFAP3, MFN1, MFNG, MGAT1, MIA3, MICU2, MID1, MIER1, MINK1, MIS18A, MIS18BP1, MKS1, MLX, MMP1, MMP15, MMP16, MMP19, MOB1A, MOB3B, MOB4, MOGAT2, MORC3, MORN5, MPC1, MPP7, MPZL1, MPZL2, MPZL3, MRGPRF, MRM2, MRO, MROH6, MRPL14, MRPL15, MRPL20, MRPL34, MRPL44, MRPL53, MRPS27, MRPS33, MRTFB, MSANTD4, MSMO1, MSN, MSR1, MSTN, MSX1, MTCH2, MTCP1, MTFR1, MTFR1L, MTHFS, MTMR10, MTMR3, MTMR4, MTMR6, MTMR7, MTO1, MTRR, MUC15, MUC21, MYB, MYD88, MYL1, MYMK, MYO1C, MYOF, MYOZ3, NAA15, NAA50, NAALADL1, NAB1, NACC1, NAGLU, NAGPA, NANOG, NAP1L4, NAP1L5, NAPEPLD, NAT1, NAT9, NAV1, NBN, NCALD, NCAN, NCBP1, NCEH1, NCF2, NCK1, NCKAP1L, NCOA4, NCOR1, NDEL1, NDRG1, NDRG3, NDRG4, NDUFAF4, NDUFB5, NDUFS1, NEK3, NEK4, NEK6, NETO1, NEUROD6, NFASC, NFE2, NFE2L1, NGDN, NGFR, NGLY1, NGRN, NHLRC2, NICN1, NIPAL2, NIPSNAP2, NIPSNAP3A, NKX2-5, NLGN3, NMD3, NMT2, NOAZFP, NOCT, NOL10, NOL11, NOL4, NOL8, NPC2, NR2C2AP, NR2E1, NR2F2, NR4A3, NRAS, NRBP2, NRIP3, NRP1, NRROS, NRSN2, NRXN2, NSDHL, NSMCE1, NSMCE2, NSMCE3, NSUN3, NSUN4, NSUN6, NTPCR, NUCKS1, NUDCD3, NUDT3, NUDT7, NUDT9, NUMBL, NUP54, NUP58, NXPH2, NXT2, OAF, OBI1, OCIAD2, OCLN, OGT, OLFML2B, ONECUT1, ORMDL2, OS9, OSBPL10, OSGEPL1, OSTF1, OSTM1, OTC, OTUB1, OTUD4, OVOL1, OXCT1, OXLD1, OXR1, OXTR, P2RY12, P2RY14, P4HB, PABPC4, PABPC5, PABPN1, PACC1, PACRGL, PACSIN1, PACSIN2, PADI1, PAFAH1B2, PAK6, PALM2AKAP2, PAM, PAOX, PAPOLG, PAQR3, PAQR8, PARD6A, PARD6G, PARG, PARP11, PASK, PAXBP1, PAXIP1, PCBP1, PCDHA13, PCDHGC3, PCGF3, PCLAF, PCMTD1, PCMTD2, PCYT1B, PDCD4, PDE1B, PDGFRA, PDIA6, PDK2, PDK4, PDZD8, PEA15, PERP, PEX10, PEX11A, PEX12, PEX7, PFKFB2, PFKM, PFN2, PGAP2, PGRMC1, PGS1, PHACTR4, PHAX, PHETA2, PHF2, PHF20L1, PHF7, PHKB, PHLDB2, PHYH, PHYKPL, PI4K2A, PIGH, PIGM, PIGN, PIGP, PIGR, PIGU, PIH1D2, PIK3CG, PIMREG, PINK1, PIP4P1, PJA2, PKLR, PKNOX1, PLA2G12A, PLA2G15, PLA2G2A, PLAAT3, PLCL2, PLEKHA3, PLEKHA5, PLEKHB2, PLEKHF2, PLEKHG4, PLEKHJ1, PLEKHO2, PLIN1, PLN, PLOD2, PLPP6, PLPPR2, PLSCR4, PLXDC2, PMF1, PMM1, PMP2, PMS1, PNMA2, PNO1, PNRC1, PNRC2, POFUT3, POGLUT1, POGZ, POLD3, POLDIP2, POLE3, POLE4, POLR1D, POLR2H, POLR3A, POLR3GL, POMK, POMP, POP5, POU2AF1, POU6F2, PPARG, PPFIBP2, PPIC, PPIL4, PPIP5K2, PPM1K, PPP1CB, PPP1CC, PPP1R14C, PPP1R15A, PPP1R15B, PPP1R16B, PPP1R21, PPP1R3C, PPP1R3F, PPP2R3A, PPP2R5C, PPP5C, PPP6R3, PPT1, PPT2, PRDM1, PRDX6, PRELID2, PRKAA1, PRKACB, PRKAR2B, PRLR, PRND, PRNP, PRPF18, PRPF19, PRPF38A, PRPF6, PRR15L, PRR3, PRSS35, PRSS8, PRUNE2, PRXL2C, PSD3, PSME4, PSTPIP2, PTGER4, PTMA, PTPN9, PTPRK, PTPRZ1, PUM1, PUS7, PWP1, PYGO2, QPRT, QRSL1, RAB11FIP2, RAB13, RAB1A, RAB29, RAB2A, RAB2B, RAB39B, RAB3C, RAB40C, RAB4A, RAB8A, RAB8B, RABEP1, RABGAP1, RABL3, RAC1, RAC2, RAD1, RAD18, RAD21, RAD23A, RAD23B, RAD51, RADIL, RAE1, RALGAPB, RALY, RANBP17, RANBP9, RAP1B, RAP2B, RAP2C, RAPGEF6, RASEF, RASGEF1B, RASGRP1, RAVER1, RB1, RBFOX3, RBL2, RBM34, RBM43, RBM46, RBMS1, RBX1, RCAN3, RCBTB1, RCN2, RCOR3, RCSD1, REEP4, REEP5, RER1, RFK, RFX4, RFX7, RGS13, RGS5, RHBDD1, RHOBTB1, RHOJ, RIC3, RICTOR, RILPL1, RIMS2, RIN2, RIOK3, RIT1, RMI2, RMND5A, RNASEK, RNF10, RNF11, RNF126, RNF14, RNF144B, RNF145, RNF168, RNF181, RNF19B, RNF44, RNFT1, RP2, RPA1, RPAP3, RPGRIP1L, RPL15, RPL26L1, RPL4, RPP14, RPP40, RPS26, RPS6KA5, RPTOR, RRM1, RRM2, RRP12, RRP15, RSPO1, RSRC1, RUMY1, RUNDC3B, RUNX1T1, S100A3, S100A5, S1PR1, SAC3D1, SACK1D, SACM1L, SAP130, SASH3, SASS6, SBDS, SBF2, SC5D, SCAMP2, SCARB1, SCD, SCFD2, SCN2A, SCO1, SCOC, SCP2, SCYL3, SDAD1, SDHAF3, SDR39U1, SDR9C7, SEC23A, SEC24A, SEC63, SEH1L, SELENON, SELENOT, SEMA4F, SEMA6D, SENP5, SENP6, SEPTIN6, SEPTIN7, SERINC3, SERP1, SERPINA5, SERPINE1, SERTAD4, SESN1, SETMAR, SF3B1, SFRP1, SFRP5, SFTPA1, SGCD, SGCG, SGK3, SGPL1, SGSM3, SH2D6, SH3BGRL, SH3BP4, SH3GL2, SHC1, SHISA2, SHTN1, SIAH1, SIAH2, SIK2, SINHCAF, SIRAL2, SIRT4, SIRT5, SIX1, SIX6, SLA, SLAIN1, SLBP, SLC11A2, SLC12A3, SLC12A5, SLC13A2, SLC14A1, SLC16A3, SLC16A5, SLC1A1, SLC1A3, SLC20A1, SLC22A6, SLC25A22, SLC25A29, SLC25A33, SLC25A34, SLC25A41, SLC25A44, SLC25A51, SLC26A11, SLC26A6, SLC27A1, SLC28A1, SLC28A3, SLC29A1, SLC2A1, SLC2A12, SLC2A3, SLC30A7, SLC31A1, SLC35A1, SLC35B2, SLC35E1, SLC35E3, SLC38A2, SLC38A4, SLC40A1, SLC43A3, SLC44A2, SLC45A4, SLC49A4, SLC4A7, SLC5A6, SLC5A8, SLC6A9, SLC7A6, SLC7A6OS, SLC7A7, SLC7A8, SLC8B1, SLC9A6, SLC9A9, SLCO1A2, SLMAP, SLTM, SMAD1, SMAD2, SMAD5, SMAD9, SMAP2, SMARCA1, SMARCA2, SMG8, SMO, SMYD1, SNAPC5, SND1, SNRNP40, SNX11, SNX12, SNX16, SNX18, SNX20, SNX22, SNX24, SNX4, SOCS4, SOCS5, SORL1, SOX15, SP1, SP140L, SPAST, SPATA2, SPATS2, SPC25, SPIN1, SPOCK2, SPRED1, SPRY1, SPRY4, SPSB1, SPSB3, SPTBN5, SRI, SRPRB, SRSF1, SRSF10, SRSF2, SRSF6, SS18, SSB, SSPN, SSR1, ST3GAL6, ST7, STARD13, STAT3, STATH, STC1, STIM1, STK36, STK38L, STRBP, STRIP1, STRN3, STX12, STX17, STXBP1, STYK1, SUB1, SUCLG1, SUCLG2, SUMO3, SV2B, SVOP, SWAP70, SYBU, SYCP2L, SYNC, SYNDIG1, SYNE2, SYNGR2, SYNGR3, SYNPR, SYPL1, SYT13, SYT4, TAB2, TACC3, TAF1A, TAF8, TAF9, TAGAP, TAL1, TANK, TARDBP, TAT, TBC1D14, TBC1D20, TBC1D8, TBCC, TBCE, TBCEL, TBX18, TCAF2, TCEAL1, TCF12, TCF7L2, TCHP, TCN2, TCP11L2, TDRD6, TEAD3, TEC, TEK, TENT5B, TEX261, TFAP2C, TFAP4, TFB2M, TFF3, TFR2, TGFBRAP1, THAP11, THAP5, THAP6, THBD, THEMIS, THG1L, THOC1, THOC5, THPO, THUMPD2, TIFA, TIMCC, TK1, TKTL2, TLCD5, TLE3, TLK2, TM7SF3, TM9SF3, TM9SF4, TMBIM1, TMBIM6, TMCC1, TMCC3, TMCO5A, TMED9, TMEM106C, TMEM117, TMEM119, TMEM120B, TMEM158, TMEM161A, TMEM161B, TMEM167B, TMEM168, TMEM170A, TMEM184A, TMEM184C, TMEM186, TMEM208, TMEM215, TMEM216, TMEM218, TMEM229B, TMEM231, TMEM38A, TMEM41A, TMEM41B, TMEM43, TMEM44, TMEM50B, TMEM54, TMEM68, TMEM92, TMEM98, TMOD1, TMOD2, TMPO, TMT1A, TMX4, TNC, TNFAIP8, TNFRSF11B, TNFSF13, TNFSF14, TOM1L1, TOP3A, TOX4, TP53, TP53BP1, TP53I13, TP53RK, TPD52, TPM3, TPP2, TPST1, TPX2, TRAF3IP2, TRAF3IP3, TRAF5, TRAK1, TRAPPC10, TRAPPC2L, TRAT1, TRERF1, TRIM2, TRIM49, TRIM52, TRIM55, TRIO, TRIP12, TRMT10A, TRPS1, TRRAP, TSEN15, TSNAX, TSPAN12, TSPAN13, TSPYL1, TSPYL4, TTC19, TTC21B, TTC22, TTC3, TTLL3, TTYH2, TUBD1, TUBGCP3, TUBGCP4, TULP3, TUT7, TWSG1, TXNL4B, TYRO3, UAP1, UBE2B, UBE2D1, UBE2D4, UBE2G1, UBE2H, UBE2L3, UBE2N, UBE2O, UBE2V1, UBE2V2, UBE2W, UBE2Z, UBE3A, UBL3, UBR5, UBR7, UGDH, UGT2B10, UGT3A1, UGT8, UHRF1, ULK2, UNC93A, UNC93B1, UNK, UPK1A, UPP2, UQCC4, URB1, URI1, USH2A, USO1, USP22, USP30, USP38, USP40, USP46, USP53, UTP15, UTP20, VAMP3, VASH1, VASP, VDAC1, VEGFC, VIPAS39, VMA21, VMA22, VMAC, VMP1, VPS13D, VPS26A, VPS26B, VPS35, VPS36, VPS37A, VPS4B, VPS54, VPS72, VSNL1, VSTM2A, VTA1, WARS2, WASF2, WASF3, WASL, WDR43, WDR44, WDR48, WDR70, WDR75, WDR89, WHAMM, WNK1, WNT2, WRNIP1, WSB1, WT1, XPO7, YAF2, YBX1, YBX3, YEATS2, YES1, YIPF2, YIPF6, YPEL1, YRDC, YTHDF3, ZAP70, ZAR1, ZBTB21, ZBTB44, ZBTB6, ZBTB7B, ZC3H10, ZC3H7A, ZC3H8, ZC3HC1, ZC4H2, ZCCHC17, ZCCHC3, ZDHHC13, ZDHHC14, ZDHHC20, ZDHHC21, ZFAND1, ZFAND2A, ZFAND4, ZFAND5, ZFAND6, ZFP36L1, ZFP64, ZFX, ZHX1, ZIC2, ZMYM3, ZMYM6, ZMYND11, ZMYND8, ZNF148, ZNF2, ZNF263, ZNF266, ZNF286A, ZNF3, ZNF304, ZNF345, ZNF383, ZNF410, ZNF48, ZNF500, ZNF502, ZNF512, ZNF521, ZNF541, ZNF547, ZNF644, ZNF668, ZNF677, ZNF691, ZNF706, ZNF740, ZNF75A, ZNF891, ZNRF2, ZRANB3, ZSCAN12, ZSCAN2, ZZZ3

Column: pone.0249406.s001.xlsx-2285m-Unnamed_1
Genes (493): AACS, ABCA4, ABCC9, ACOT11, ADAM19, ADAT2, ADIG, ADPRS, ADRB3, ADRM1, ADSS2, AFG3L2, AGGF1, AKT1, ALDH7A1, ALDH9A1, ALKBH1, ALKBH8, ALYREF, AMIGO1, ANAPC11, ANGPTL2, ANKRD10, ANKRD17, ANKRD40, ANKRD46, ANKRD49, AP3M2, APLNR, AREL1, ARF1, ARFGAP3, ARFGEF1, ARG2, ARMC7, ASB8, ASPM, ATG14, ATP1B4, ATP6V0A1, ATP6V1D, ATP6V1G1, ATXN10, AXIN2, AZIN1, BABAM2, BEX2, BIRC5, BUB3, BUD23, C1QTNF6, CA2, CAB39, CADM3, CAMK4, CAMTA1, CAPS, CAPZA2, CAPZB, CASKIN2, CASP2, CBR4, CCAR2, CCDC97, CCR9, CD302, CD37, CD38, CD83, CD93, CDA, CDC42EP3, CDCA8, CDK19, CDKN2D, CFAP97, CHD2, CHMP1A, CHMP6, CHODL, CHST13, CHST14, CIAO1, CILK1, CLASP1, CLEC1A, CLNS1A, CLU, CMC1, CMTM6, CNN1, CNN3, CNOT2, CNOT9, COL6A1, COL6A3, COX10, CREB3L2, CREBL2, CREBZF, CRP, CTDSP2, CTTN, CTTNBP2NL, CUL3, CYB561A3, CYB5R3, CYLD, CYTIP, DCAF7, DCP1A, DCPS, DDHD2, DEK, DFFB, DHCR7, DIAPH3, DIP2B, DLC1, DNAI3, DOCK1, DPH1, DPH3, DR1, DTWD1, EDN1, EDNRA, EDRF1, EFHD2, EFNB2, EIF2S1, EIPR1, ELAVL1, ELF1, EMC2, EMC8, EMILIN2, ENC1, ENTR1, EPB41L1, ERG, ERLIN1, EXT2, FAM117A, FAM131C, FAM32A, FARP1, FBXL2, FBXO7, FCSK, FITM2, FKRP, FLCN, FMO5, FZD1, G0S2, GABBR1, GABRP, GALNT2, GALNT7, GART, GATD1, GATD3, GBGT1, GCNT2, GFI1, GINS1, GLB1, GNAL, GNG10, GOLGA3, GOLGA7, GPC1, GPR85, GPX3, GRB10, GRINA, GSDMC, GSTT1, H2AC25, HAUS5, HEPACAM, HEXA, HGF, HLCS, HMGB2, HMGXB4, HOXB2, HOXD10, HSDL1, HTR5A, IARS1, IER2, IFT38, IFT70A, IGF2BP3, IL12RB1, ING2, INSIG1, IRAG1, ITM2C, ITPRIP, JOSD1, KBTBD12, KBTBD4, KCNJ12, KCNMB4, KCTD5, KDM4B, KDR, KIF3C, KIT, KLC1, KLF10, KLF6, KLHL12, KLHL21, KLHL25, KLHL33, LAT, LAT2, LHPP, LIMCH1, LLGL1, LMBRD1, LPL, LRATD1, LRP2BP, LRRC59, LRRC8D, LTBP3, MACROD2, MAFF, MAN2A2, MAPK15, MBIP, MED20, MEF2D, MEPCE, MIEF1, MMP20, MOB1A, MOCS3, MON1B, MORC2, MPZL2, MRC2, MRFAP1, MRPL10, MRPL54, MTARC1, MTCH2, MTFR1, MTMR14, MTMR3, MTMR4, MUL1, MXD1, MYOM1, NACC1, NAP1L4, NCBP1, NCF2, NDRG4, NDUFAF6, NEK6, NKX2-1, NPNT, NPPC, NSD3, NSL1, NUDCD2, NUDCD3, NUDT16, NUDT16L1, NUP155, NUP214, NVL, OASL, ODAD3, OVCA2, P2RX4, P2RY12, PACSIN1, PACSIN2, PAK6, PAM, PAQR8, PARG, PASK, PAXIP1, PDE2A, PDGFRA, PDIA6, PDLIM5, PGS1, PHF12, PHF2, PHF20L1, PHF3, PHF5A, PHF7, PIAS3, PICK1, PIEZO2, PIGN, PIWIL4, PLCB4, PLEKHF2, PLPBP, PLXNB2, POLDIP3, PPM1B, PPP2R5C, PRDM8, PRKAG3, PRPF18, PRR5, PSMA7, PSMC1, PTGER4, PTK2, PTPN5, PTPRK, PTPRS, RAB18, RABGEF1, RAC2, RAD9B, RALGAPB, RAP2C, RAPGEF3, RBAK, RBM17, RBM18, RBPMS2, RCAN1, RCBTB2, RCL1, RDH13, RHBDF1, RHOJ, RIN2, RND1, RND3, RNF19A, RNF34, RNF6, RPH3A, RPS16, RPS6KA2, RPS8, RRAGA, RSPH10B, RSPRY1, RWDD2B, RXFP2, S1PR3, SAP130, SAV1, SBDS, SCAMP5, SCARA5, SCRIB, SCRN1, SEC22C, SEC63, SEMA4G, SERF2, SERPINA12, SERPINB9, SEZ6, SFRP2, SIDT2, SLA, SLC12A5, SLC17A7, SLC31A1, SLC35B2, SLC35E3, SLC39A9, SLC4A7, SLC6A7, SLC71A2, SMAD5, SMAGP, SMTN, SNRPD2, SNX16, SON, SORBS2, SORBS3, SPATA7, SPATS2, SPI1, SPSB4, SPTLC2, SQOR, SREK1, SRP72, SRRD, SS18, SSBP1, ST13, ST6GAL2, ST6GALNAC2, STARD7, STK3, STMN4, STRA8, SUCLA2, SULT4A1, SYK, TAF13, TAGAP, TAT, TBC1D14, TBC1D20, TBCEL, TENT4B, TFB1M, TFDP1, TFDP2, TJAP1, TKFC, TKTL2, TLK2, TM9SF2, TMEM106A, TMEM107, TMEM158, TMEM161B, TMEM170A, TMEM181, TMEM182, TMEM229B, TMEM43, TMEM70, TMEM80, TMEM87A, TMTC4, TOMM34, TP63, TRAF5, TRANK1, TRAPPC12, TRIM55, TRIT1, TRPC4, TRRAP, TSPYL1, TSPYL4, TTC3, TTLL11, TUBAL3, TUBB4B, TXNL4A, UAP1, UBE2D1, UBE2O, UBE2V1, UGT1A1, UNG, UPP1, UQCC4, USF2, USP10, USP20, USP22, USP46, VAMP3, VIPAS39, VMA21, VPS26B, VPS26C, VPS41, WASF3, WDR25, WDR75, WIPF3, YAF2, YES1, YIPF5, YPEL3, YTHDF3, ZBTB21, ZC3H14, ZDHHC5, ZNF148, ZNF174, ZNF304, ZNF830, ZSCAN2
